Paper: PMC12638842
Gene lists read by software from the paper's tables and supplementary files (Rummagene). Names were converted to human gene symbols, whatever the organism studied; row order is not kept.

Column: 41467_2025_65190_MOESM3_ESM.xlsx-Sheet1-Unnamed_1
Genes (15): CDKN2A, PRKAR1A, AIP, NF1, DROSHA, ELP1, PTEN, APC, DICER1, BAP1, NF2, GPR161, TP53, VHL, RB1

Column: 41467_2025_65190_MOESM5_ESM.xlsx-Supplementary_Data_3-Supplementary_Data_3_Summary_of_cancer_predisposition_genes_CPGs
Genes (207): POLD1, WAS, SUFU, FANCD2, FH, GREM1, RPL5, POT1, SLC25A13, MLF1, MPL, SHOC2, AXIN2, RPS17, GPC4, POLE, NTHL1, PRSS1, RECQL4, SDHAF2, GPC3, NOP10, NF2, SH2B3, GNAS, BLM, MRE11, ERCC3, PAX5, STAT3, GDNF, RPL11, GATA2, FGFR3, HACE1, MLH1, MEN1, SBDS, TERT, CREBBP, CDKN2A, L2HGDH, CDKN1B, RHBDF2, EPCAM, HRAS, PIK3CA, HMBS, SERPINA1, MAP2K1, DGCR8, CDKN1C, CDH1, ERCC2, ELP1, TMEM127, COL7A1, MTAP, BMPR1A, ALK, G6PC3, TRIP13, POLH, APC, WRAP53, NSD1, FANCI, MAX, SDHA, PMS2, SOX10, RPS24, FGFR1, FANCE, TINF2, HFE, STK11, FANCG, NBN, GJB2, BRIP1, ERCC5, ASXL1, DDX41, PTCH1, ERCC4, GPR161, SMARCE1, RPS19, CASR, TSC2, SMARCB1, CEBPA, BUB1B, RPL35A, CDC73, MUTYH, RB1, ATM, DROSHA, SDHC, BRCA2, DIS3L2, PRF1, FANCF, NHP2, FAS, SMAD4, ELANE, KIT, CHEK2, EGFR, NRAS, SMARCA4, HOXB13, HABP2, EP300, SOS2, MITF, KRAS, RPL19, PALB2, FANCL, TGFBR1, RPS7, RUNX1, VHL, IKZF1, CEBPE, SDHB, ERCC1, EZH2, WRN, PHOX2B, AIP, PTCH2, PRKAR1A, NKX2-1, KIF1B, WT1, FLCN, FGFR2, SAMD9L, ITK, XPC, RPS6, ATRX, DOCK8, RAF1, FANCC, SDHD, LZTR1, MSH6, ZEB2, AKT1, RAD51D, RAD51, TSC1, ABCB11, HAX1, SPRED1, MSH3, NTRK1, ETV6, TRIM37, BAP1, SAMD9, BARD1, DDB2, SMARCA2, CYLD, MAP2K2, BRCA1, GLI3, FANCM, PTPN11, RIT1, CDK4, PTEN, FANCB, DICER1, EXT2, EXT1, SRY, DKC1, FANCA, EGLN1, SLX4, EDNRB, SOS1, XRCC3, RPS10, NF1, CTNNA1, MSH2, BRAF, UROD, CBL, XPA, RAD51C, RET, SH2D1A, TP53, REST, PDGFRA, ARID5B, MET

Column: 41467_2025_65190_MOESM6_ESM.xlsx-snv-indel-plp-summary-Unnamed_6
Genes (1605): ERBB3, OBSL1, FMNL2, CLCNKB, GATA4, EPX, NEB, BBS7, KRT12, CYP17A1, MATN4, RP1L1, DIP2B, TREX1, RPGRIP1, UMOD, MMP1, HPSE2, ALG8, MCU, RBBP8, CUBN, CLEC7A, MMP21, NR1H3, TMEM260, DNAH8, OSGEP, ATP2B2, CSGALNACT1, TUBGCP2, TMC6, WFS1, C7, ALPK3, AIM2, NSMCE3, ALS2, ABCB4, ZFHX4, LRBA, F8, SEC23A, HAAO, BBS12, SNX14, MERTK, TP63, DNASE1L3, KLKB1, LRP5, SLC4A11, ERBB4, EPHA7, COQ8B, PODXL, VWA3B, SPATA7, SGCG, TMPRSS6, DSG3, MTHFR, GIT2, FKBP10, MRC2, LEPR, MICALL2, DHX37, CFAP65, GRM4, BBS1, DRD4, CACNA1F, TMPRSS15, SLC38A8, KANK1, DLEC1, CCDC88A, ATP6V1B1, OAT, SERPINF1, SGCB, FBLN5, PDZD7, DROSHA, SP4, TBC1D24, IFT27, C6, DLL3, SCAF1, NF1, FGF5, LATS1, TH, ACD, ADAMTSL4, WRN, EXOSC8, BAZ1A, KCNN4, CLDN9, MTO1, TNC, MOCOS, CHRNA3, ZNF446, NEK2, GMPPB, LPIN1, CFD, TTLL5, KALRN, PYGL, ZDHHC8, CARM1, TRDN, SYCE1, KIF14, PCSK9, ARSB, PRKCB, SLC6A1, EPCAM, OTOG, ANKLE2, SLC3A1, TBL1Y, MAF, ANKRD50, SLC26A3, EPHA5, HNF4A, CST3, TUBGCP3, COL9A1, ARHGAP31, PRG4, RARS2, NHEJ1, COL6A2, XRCC2, JMY, STAU2, RAD54L, BCR, DRC1, ELF4, DNAJB5, USP10, MAPKBP1, TTN, BRF1, MEGF8, CYP21A2, POMGNT2, UNC13D, IFNAR1, AGXT, MEIOB, DEPDC5, GNB3, B3GALT6, INS-IGF2, NARS2, MC4R, MAP3K6, IL11RA, FZD4, F13A1, HNF1A, CEP63, F5, MAGI2, PCDHB4, SELENBP1, PANK2, INA, DUOX2, FANCD2, IPPK, UGT1A10, LIG4, ACO2, LZTR1, COL4A6, PUS1, UGT1A1, CFAP44, SLITRK6, PEX10, ZNF574, DYNC2I1, TTI1, CCDC8, PAH, FANCA, ECM1, NR2E3, HYI, HMGCR, ZMIZ1, AMBRA1, NEK8, CCBE1, NTNG2, POU6F2, SLC10A7, KCNK9, PQBP1, PTEN, PLOD2, EXO1, ERCC6, FRMPD3, AEBP1, TARDBP, ALDH1A3, ACOX2, QARS1, PET117, KDM5C, CYP11B2, TRAF7, FLVCR1, NPC1, PIEZO1, ODAD2, ZBTB42, PPM1D, PYCR2, SLC7A8, SQOR, CAMK2G, GBE1, CSMD3, KATNIP, PLCG2, SREK1, PREX2, PTCH1, TMEM216, LDLR, AKT1, KDM1A, GRXCR2, JAK2, ALMS1, NF2, CACNA1C, ATAD3A, LRIG2, ARHGAP11A, PEX12, AIRE, PGAM2, CLN3, DENND4B, CPSF1, MORC4, CTSK, PIBF1, OTUD4, NRIP1, PIGB, SLC67A1, GLIS3, NAGS, LAMA5, FUZ, KIAA0586, SART3, ETHE1, LRTOMT, NEUROD2, SIK3, SLC10A2, SLC12A3, ROS1, EDNRB, IL1RN, SMC1A, HRG, LYST, OXA1L, KCNA4, ILDR1, UNG, GYS2, APOC2, PGAP3, SASH1, SERAC1, BLK, CC2D1A, COL18A1, CADPS2, DSP, NRXN1, PTPN11, ETFDH, MAP3K9, TCHH, DHX36, LPP, GPR17, PDGFB, POR, TOP2B, PRF1, APOA1, USH2A, ACAP2, COL4A4, PI4K2A, CWF19L1, CFAP91, SUCLA2, CYB5R3, LMAN2L, TWIST2, ACOT4, MYO3A, RDX, MANBA, ANKRD26, GART, CHRNE, MPI, RASA3, NR5A1, NME8, FAT1, CNGB1, XDH, IFT122, NAXD, POLH, MFAP5, IL10RA, ACY1, SLC12A6, MYH7, PMP22, PTGIS, CA12, SECISBP2, PABPN1, WNK4, CEL, DLST, MYO1A, TDP2, NDUFAF1, KRT18, TOP6BL, ECHS1, DOCK9, DHCR24, SLC25A46, PROC, MCM4, FYCO1, TCN2, TJP2, PNKP, PMS2, PIGS, ASS1, SLX4, SLC24A1, HMBS, DNAH17, GALNTL5, STUB1, KARS1, PRPF8, BPNT2, ALPL, LCK, CYP24A1, MYO15A, FANCC, CNGA3, KCNH1, POLR2B, MCCC2, ATP8A1, ATP11C, ANO5, ADGRE2, PDE10A, C5, ZNF628, DBT, TK2, PABPC4, ALG3, CLDN16, SCYL2, POC1B, PTCD3, TGM1, RBPJL, EFL1, DPY19L2, KIAA0753, F11, IDH3B, TECPR2, PAPPA, DIS3, CSNK1G1, COG4, NUBPL, PDGFRL, HERC2, ITGB4, PXDN, VHL, PIK3R5, DYNC1H1, PPP2R3A, FANCG, LARS2, SLC52A2, PKLR, NUP93, PDHB, COLGALT1, MASP1, TRIM36, BRWD1, CYFIP1, TRIP11, CHRNG, TIMM50, FYRD1, PALS1, IQGAP1, CPZ, ITGB2, ESCO2, ECE1, ACAD8, IL10RB, ALDOA, C14orf39, MTHFD1, ATP1A3, HPS5, IRF7, VWA1, GTF2H1, PEX6, FOXE3, SMARCB1, SLC25A15, FAM111B, GALNS, TRMT5, MFF, PCCB, PDE6B, WASHC5, ABCG5, CFAP206, RPE65, GPR161, KCNJ11, ITIH6, CEP120, HTT, ABL1, MMP13, PDHA2, GNAT2, DNAH2, PROM1, LTBP3, MYMK, KCTD16, RALGAPB, HMCN1, EMC1, ZC3H11A, COL12A1, MSH5, MKS1, GCDH, ADPRS, CYP2C19, SPTA1, ORC1, ALG1, ALG11, CHST6, SLC4A10, IL17RC, IGFALS, UBE2T, NMNAT1, SLC30A2, VDR, FANCM, NDUFB11, OTUD6B, SLC25A19, CDHR1, LTBP2, NEFH, ADGRG6, DDX41, POLR1B, KLHL20, CLCN1, SLC35C1, ZFYVE1, NOP56, MTMR14, VPS4A, OBSCN, DDX11, PLXNA2, GLI2, CDK5RAP2, GALT, VPS13D, IBTK, MNS1, METTL4, SLC25A21, DNM1L, GIGYF2, MVD, MFRP, OTOA, SPINK1, TSHR, TUBGCP6, LAMA2, TUSC3, PRKN, SEPSECS, ETFA, SLC37A4, DNAH1, GJB2, MCPH1, DOCK11, CEP164, GPNMB, ANO6, MMAA, CDH2, CFAP418, NIN, SLC39A8, BRSK2, ALAD, MFN2, SEMA6B, ALDH5A1, ERCC4, PON3, AP1S1, ARL2BP, CABP2, DSE, NRG2, TUBA3E, KNL1, TUT1, NDUFS8, ASL, COL4A5, PTPRO, G6PC1, SKIC3, MYBPC1, LRRC56, HSD17B3, PTPRB, CDK12, GPD1, COL17A1, SUMF1, AQP4, CD3D, MYO9A, NMNAT2, NBN, TERT, GAA, CREB3L3, TUBB6, CAMK1D, GLDC, PAX7, ESR2, TIMMDC1, DMBX1, NSUN2, COL9A3, MACF1, BAAT, EZR, ZNHIT3, ZC3H6, LIM2, RTTN, SREBF2, GEMIN4, CAPN3, DNAAF3, NFKB1, DENND1A, FAM161A, BLTP1, TMEM126B, COLQ, KCND3, FAH, SH3TC2, GCSH, PGAP1, CCDC174, ASB10, WNT1, ENAM, ZNF532, FNTA, CDON, TNRC18, CFAP410, HYLS1, CLCN2, RIMS2, PRR14L, PDSS2, UBE4A, IYD, EIF3F, AURKC, N4BP2L2, CPLANE1, CDH3, BCKDHA, SC5D, HYAL1, FARSA, BCKDHB, TACR3, CACNA1H, NBAS, KRT16, DCLRE1C, RICTOR, MCCC1, COQ8A, CRB2, MBD6, TBCE, CYP27A1, ALDOB, TDRD9, PCNT, PNPT1, GRK1, KRT71, RD3, CERS1, KYNU, UBR1, SLC45A1, RARS1, ZNF296, SLC25A25, COL25A1, SLC25A12, CDT1, MRPL39, PTCH2, CDCA3, ADA, PPT1, BCS1L, FTCD, PEX1, WDR6, CEP78, VPS13B, NDUFA13, POLG, FOXI3, PMS1, COL11A2, ACADVL, HOGA1, HPD, ELP1, DIAPH1, NARS1, UNC45B, DNAJB13, BBS4, KLHL3, ANO10, MSI1, ATXN2, AGL, VWF, FOXI1, EPOR, MAT1A, SLC26A4, GNAI2, PDE6C, ATRNL1, CORIN, HDAC1, FOXRED1, BBS10, TAF4B, BMP6, CRYAB, CTRC, ROBO4, CHD4, ABRAXAS1, KRT3, MDH1, AARS2, USH1C, RDH12, ARHGAP32, BEST1, SLC34A1, NUP107, HSD17B4, GNE, USP45, SLC5A6, LRRC25, CEP350, EPM2A, LOXHD1, UVSSA, EVC, CENPF, HPS1, CASP10, CHD6, INPP5B, SERPINH1, GXYLT1, ANKRD12, ABCA12, HCN1, MYOCD, DDX59, PARN, TSFM, IFT172, CHD7, FTL, GLMN, IFT56, SLC46A1, DNAJB11, POLE, NEBL, MBD4, RINT1, RNF213, STT3B, SACS, TPP1, CLIP1, AKR1C2, CFTR, PLIN1, AKAP10, SSH1, DIXDC1, CEMIP2, TRIM63, IBA57, PTS, MOV10, BTD, VPS33A, CUL7, OCA2, CPS1, PAEP, SLC6A3, LPIN2, CPA6, NOL3, ZNF292, KCNT2, LSS, NUP155, TMEM107, CDKN2A, TTC21B, FSIP2, SAR1B, AASS, HIF1A, WASHC4, SLC25A24, ESPL1, PRPH, NOTCH3, SIL1, MMUT, SLC25A32, AR, RNF216, MOGS, WDR81, TMEM70, PRSS56, AGGF1, MMAB, CPN1, RECQL4, GLB1, POMGNT1, COL6A6, CENPB, INPP5K, PDHX, CLIC5, PTPRF, SRF, AP4M1, OPTN, MLH3, TKT, DARS2, WDR73, ABCA7, PER3, TRMT1, AMT, TAOK3, STRC, CYP1B1, LAMA1, GNPTAB, NAGLU, POMT1, DHODH, UIMC1, ABCC2, SCNN1B, SALL4, STT3A, UPB1, ARHGEF10, IVD, SETD5, CFHR5, NEK9, ITPR2, SPTLC3, LTBP4, LOXL3, MPP4, KCNN2, CERS2, HGF, GAPVD1, ATP6V0A1, RNPC3, EXT2, RXRA, FBN1, DYNC1I2, ABCB11, PDPR, VPS11, SGK1, SGIP1, ACAT1, MPLKIP, YARS2, STRA6, INHBB, CCDC82, ZNF423, PMFBP1, BLTP3B, CERKL, FAM149B1, DNAH7, ZNF335, TET2, RAD50, PCYT1A, CCT7, DYNC2I2, ASNS, TEX14, NEMF, RMND1, RTN2, ATP13A3, TEX15, AMN, ROM1, NPHS1, KCND1, IRAK4, MSH3, GBA1, PRKAG3, TMEM138, HGD, DHTKD1, AP4B1, AHSG, DGKA, RSPH1, TET1, SNCA, SLC9A9, MUTYH, CNGB3, EYS, COL4A3, SDCCAG8, NGLY1, MED23, SRRM3, JAGN1, SLC7A3, ACADSB, RAG1, ZBTB47, SLC35A1, ZFHX2, SLC12A1, CANT1, EMC10, SELENON, FLG, CYP2C8, NCOR2, CTC1, BMPER, PTPN14, DNAH11, DISP1, TMEM218, TRPC6, MASP2, B3GALNT2, COL6A1, SOX4, SCUBE2, ASXL1, C8B, NRXN2, BAX, DYSF, KIF1C, PIGO, GABRA5, CCDC88C, TEK, CFAP251, NIPBL, DHX8, KDM4B, NPHS2, JAK3, SIX6, CD3E, BBS2, TUBB1, EPB41L4A, EPHA2, SUOX, ABCA4, EVC2, CACNA1G, STAR, PACS2, JAK1, ATP6V0A2, SLC6A20, FMN2, ADCY2, LINS1, FMO3, GALNT14, LAMB3, SCN1B, FCSK, MCM2, LRP8, PRRT2, PAPPA2, ARFGEF2, CFAP43, ACADM, DHX30, PKD1L1, DSG4, KRT6A, TPR, AHDC1, RSPH4A, BRIP1, CRY2, CLRN1, HDC, VPS54, PDX1, AGPS, SLC45A2, PUS3, NOTCH1, MAFA, RPL18, SMPD1, AP5Z1, PDE6A, MSH6, TUBGCP4, CDH15, SNED1, PEX7, ADA2, IQCE, UBASH3B, PIGN, PINK1, DNAH9, PCNA, KCNE3, NDUFV1, SLC22A5, SETX, UGT1A8, KRT8, MYO7A, TBCD, RYR1, PLG, RHO, PYGM, CCDC39, ADAMTS18, DMGDH, IDH3A, FGFR4, MPO, CYP11A1, UBR4, SVIL, NOBOX, BLM, PDE1C, HPS6, KRT83, EIF2B5, DIDO1, SERPINA11, TPO, HSD3B7, GDF1, PSAT1, MEX3C, KIF7, ABCB6, CHST8, ERCC3, SCRIB, ALDH18A1, GRID2, MAGEL2, COA5, MYOM1, IPO8, ZNF341, TNFSF12-TNFSF13, RUSC1, SPPL3, DAO, THBS1, EDNRA, PIK3C2G, SLC24A4, UROC1, XPC, KCNJ10, FBP1, LAMC3, CLDN10, SLURP1, HEPHL1, UBAP2, FAAH2, CPT1A, DMPK, QSER1, LRRC51, TCN1, TPRN, CTNS, CREBBP, TCIRG1, GYG1, TAF13, SORD, SLC39A4, QDPR, GPD2, CRPPA, KANK2, SCARB1, SI, MAPT, SEC23B, RSPO4, TGM6, DGKE, ATM, NDUFB3, TNFRSF10B, ARNT2, MYOC, HBB, PHYKPL, TSPEAR, APOB, SDHA, ORC2, SPART, NEO1, COL7A1, NTHL1, PEPD, CLCN7, TCTN2, SHANK2, NUP214, DYNC2H1, SRD5A2, HEXA, MUSK, ZNF142, PHGDH, ZGRF1, SPEF2, NEUROG3, CRYGA, C2CD3, SPG11, G6PD, WASF3, KCTD1, ATG9B, AMPD1, WDFY3, GPI, DST, C2orf69, TFR2, SREBF1, POLK, TRIT1, AMHR2, SLC26A8, PHKB, IDUA, TAF5L, NUP160, RORB, PPP5C, HTRA1, FN1, POC1A, EXPH5, CAST, RECQL, PDZRN3, SLC34A2, IFIH1, DSC3, GHRHR, ERCC2, AAAS, DNAH5, DNAI1, STK39, TRPM4, TYR, MMACHC, NUMA1, OLFML2B, STX1B, GALNT4, PLEKHG5, RGS9, MAP1B, ATIC, COASY, PTPN12, CLASP1, PAPSS2, DNAAF5, NR0B1, TMIE, DNAAF4, PDZD2, NCOR1, EPHA4, NANS, NDUFAF8, CDAN1, TP53, SLCO2A1, SFTPB, OGT, AGT, TSC1, UROS, MICU2, CPAMD8, EXOSC3, VPS45, ATP7B, MARS1, PIK3R1, FSHR, RPL10L, LRP1B, CHD1L, C3, CPNE6, CTNNA1, TKFC, ADCY6, GALC, MAB21L2, LPL, HPGD, EDAR, OPN1SW, ASPA, MYH6, NR2F1, FLT3, IFT140, TSEN2, PCK1, CLCN3, MPL, RBM25, CHD1, METTL8, FRAS1, CYP11B1, POLR3B, CSF3R, ZNF408, PPP2R1B, CPT2, KIF21B, SPTBN4, GNRHR, DDRGK1, IFT80, UBAP1, MTFMT, STAU1, MME, ACTG2, CEP97, AGBL1, HBA1, ODAD1, MPDZ, DRC4, TG, LIPT2, KCNK4, PFKM, DNHD1, NT5C3A, CLCN4, CHEK2, PIGW, C12orf57, ANKRD31, AXIN1, PML, TTI2, ARSA, TNXB, IGHMBP2, RUBCN, MCM3AP, ROBO3, OTOGL, MYH8, MTA3, TRNT1, PKD2, FAN1, ADAMTS19, TAC3, ATP8B2, SLC29A1, SLC4A1, PLP1, ITSN2, RAD54B, FLG2, IQCB1, DGUOK, ABCA3, CFI, ASPH, HAND2, GJB4, PARD3, ITGA8, CACNB2, SLCO1B3, GOSR2, SMAD6, GSS, APTX, PNPLA6, SERPINB6, PDYN, TMTC3, CPAP, COMP, SUFU, LIPA, NRXN3, CD3G, AGBL2, ATAD2, GRIA2, FRMD4A, EP400, MYSM1, BCHE, TFAP2A, HAL, ADSL, PIGV, RBM48, WDR35, KPNA7, OSGIN2, IMPG2, CACNA1E, COX20, ACTL6B, LARP7, ERBB2, KRT86, ALG12, PLA2G6, SLC7A9, AGMO, CFAP58, DOCK2, ST3GAL5, DPH1, DDOST, GRM6, MEFV, MCEE, CETP, PNPLA2, UGDH, EPB41, XPOT, ANTXR2, AQP2, GAB2, COX15, ADAMTS13, RAI1, GRIN1, STIL, CYBA, KHK, TULP1, DHCR7, LRP1, DGKD, PAX8, CRB1, ALDH2, MAP3K7, REEP2, SOHLH1, CEP112, MED15, NPHP1, KRT9, PROKR2, CTLA4, ADAD1, FCGR3A, TBCK, TRPM6, PRMT7, SERPINC1, AIMP1, SLC29A3, SOS2, DZIP1L, LATS2, HADHA, ACE, PRIMPOL, CHAT, ANGPTL3, TNFRSF13B, UBR3, CNPY3, IGSF9B, FBXO33, FREM2, COL13A1, CABP4, SGO1, TYRP1, IARS1, GLRX5, CD36, GPAA1, SGCA, VMA22, BCAS3, RBM28, PCDHAC2, BSND, INPP4B, TRPM1, NDUFB8, CYP2C9, ZP1, NEXN, CTSF, PRKCQ, APC, CEP135, POP1, HELZ, FANCI, SMARCAL1, MAPK8IP2, GRM7, F7, VPS13C, MARK2, DCPS, KLF1, BRSK1, PDE2A, SCN9A, NADK2, ACADS, ASPM, VPS51, TSC2, WNT10A, KBTBD2, GPR179, MYO5B, CFAP53, TTC5, BAP1, GRN, TMEM240, BUB1B, COL6A3, SCO1, TBX15, PSPH, CLN8, BRCA2, IRAK3, KCNC1, GLUL, ITGA6, ASXL2, CHRM3, MYF6, KREMEN1, HSF4, CTH, SOS1, NEK1, CEP290, MYL2, BRCA1, ALDH4A1, MVK, SLC26A2, EIF2B2, PTPRQ, F13B, RIPPLY2, INO80, CYP4F22, CA5A, ADK, AGA, MYD88, POLR3A, FGD4, KPTN, METTL23, KCNA2, CALR3, TMPRSS3, GLRA2, DPYD, AKAP9, ESRP2, FLNB, SLC6A19, DHDDS, SLC19A2, UGT1A7, CRYGB, TONSL, NLRP7, CC2D2A, PARP10, RND3, GARNL3, LPA, TRMU, HNRNPM, GP1BA, EPG5, MLXIP, SLC17A9, MFAP3L, CDK10, RAPGEF2, POMK, PCK2, FREM1, ZNF236, ATP8B3, GATA5, MYO5A, MSH2, TMEM165, RAD51D, STK33, ARPC1B, SPAG1, SLFN14, TRPC3, TSKS, EZH2, SPG7, DIAPH3, MRPS25, DOCK6, SMARCE1, PMM2, CSPP1, LAMA3, NAXE, NPHP3, KRT6B, WAS, PKHD1, F12, CLCNKA, ADGRV1, CACNG7, PIK3C2B, ELP2, TANGO2, GUSB, ABCA1, IRS1, ABCC6, C1QTNF5, MFSD2A, THRB, HECW2, SGSH, FXR2, QRSL1

Column: 41467_2025_65190_MOESM6_ESM.xlsx-sv-plp-summary-Unnamed_8; 41467_2025_65190_MOESM13_ESM.xlsx-germline_sv-Unnamed_7
Genes (13): SUFU, STAT3, HFE, KIF1B, NF2, TP53, CHEK2, PMS2, XPC, MSH2, MSH3, SLC25A13, ATM

Column: 41467_2025_65190_MOESM6_ESM.xlsx-sv-plp-summary-Unnamed_9; 41467_2025_65190_MOESM13_ESM.xlsx-germline_sv-Unnamed_8
Genes (14): TP53, PMS2, ATM, CHEK2, SUFU, STAT3, NF2, HFE, MSH2, SLC25A13, XPC, NF1, MSH3, KIF1B

Column: 41467_2025_65190_MOESM7_ESM.xlsx-SNVs-InDels-Unnamed_8
Genes (27): SUFU, SMARCB1, CDKN2A, TP53, LZTR1, NTHL1, NF1, PTCH2, TSC1, APC, DROSHA, MSH2, GPR161, TSC2, NF2, BRCA1, BAP1, PTEN, PTCH1, BRCA2, CHEK2, SOS1, PTPN11, VHL, MSH6, ELP1, PMS2

Column: 41467_2025_65190_MOESM7_ESM.xlsx-structural-variants-Unnamed_10
Genes (7): NF2, SUFU, TP53, NF1, CHEK2, PMS2, MSH2

Column: 41467_2025_65190_MOESM9_ESM.xlsx-Supplementary_Data_7-Unnamed_6
Genes (10): FLCN, FGFR1, PRF1, EGFR, PTPN11, NF2, MSH6, GNAS, BRCA2, COL7A1

Column: 41467_2025_65190_MOESM10_ESM.xlsx-SEGA-Unnamed_6
Genes (5): TSC1, APC, MUTYH, TSC2, ASXL1

Column: 41467_2025_65190_MOESM10_ESM.xlsx-MB-SHH-Unnamed_7
Genes (8): MSH3, GJB2, GPR161, EDNRB, MUTYH, SUFU, RAD51D, PTCH1

Column: 41467_2025_65190_MOESM10_ESM.xlsx-HGG-H3-WT-TP53-Unnamed_7
Genes (12): PMS2, MSH6, ATM, APC, TP53, NF1, BRCA2, MSH2, MSH3, MUTYH, HFE, GJB2

Column: 41467_2025_65190_MOESM10_ESM.xlsx-Pineoblastoma-Unnamed_6
Genes (6): COL7A1, ERCC3, ATM, GJB2, DROSHA, RECQL4

Column: 41467_2025_65190_MOESM12_ESM.xlsx-S10B_CPGs-Supplementary_Data_10B_P_LP_variant_burden_testing_of_each_CPG_in_pediatric_CNS_tumor_cohort_versus_cancer-free_control_cohorts
Genes (71): ERCC4, PTPN11, ELP1, SLX4, POLH, MSH2, CTNNA1, ABCB11, ERCC2, MPL, TSC2, DDX41, TSC1, CREBBP, NF1, LZTR1, SOS2, ATM, CDKN2A, BAP1, PMS2, ERCC3, POLE, XPC, VHL, EXT2, SDHA, GPR161, AKT1, SMARCB1, APC, MUTYH, PTCH2, DROSHA, FH, TP53, FANCA, PRF1, BRCA2, BUB1B, FANCI, NTHL1, TERT, FANCC, NF2, GJB2, COL7A1, SMARCE1, SUFU, MSH6, EPCAM, EDNRB, BLM, ASXL1, BRCA1, SOS1, MSH3, BRIP1, FANCG, PTCH1, CHEK2, FANCM, FANCD2, EZH2, RECQL4, HMBS, WRN, PTEN, RAD51D, WAS, NBN

Column: 41467_2025_65190_MOESM12_ESM.xlsx-S10F_CPGs_by_hist-Supplementary_Data_10F_P_LP_variant_burden_testing_of_each_CPG_in_each_pediatric_CNS_tumor_histology_versus_cancer-free_control_cohorts
Genes (19): BRCA2, RECQL4, GJB2, ERCC2, FANCA, NF1, TP53, TSC1, PTCH1, CHEK2, APC, SMARCB1, SMARCE1, ATM, SUFU, TSC2, NF2, MUTYH, COL7A1

Column: 41467_2025_65190_MOESM13_ESM.xlsx-germline_snv_indel-Unnamed_1
Genes (74): FANCD2, NTHL1, FANCA, SDHA, XPC, ABCB11, MSH3, SMARCB1, APC, MUTYH, POLE, BRIP1, NBN, CREBBP, WRN, FANCI, ELP1, BUB1B, TSC1, BRCA1, ASXL1, PTPN11, TERT, PMS2, NF1, FGFR1, EDNRB, RECQL4, TSC2, FANCG, DDX41, ATM, FLCN, SMARCE1, PTEN, RAD51D, CDKN2A, EXT2, ERCC3, TP53, SLX4, MPL, CTNNA1, SOS2, BLM, BAP1, DROSHA, COL7A1, NF2, LZTR1, FANCC, MSH6, HMBS, ERCC4, ERCC2, EZH2, SOS1, FANCM, SUFU, GJB2, WAS, AKT1, MSH2, GNAS, GPR161, EPCAM, EGFR, PRF1, POLH, VHL, PTCH2, PTCH1, CHEK2, BRCA2

Column: 41467_2025_65190_MOESM14_ESM.xlsx-Supplementary_Data_12-Unnamed_4
Genes (56): CHEK2, SLC25A13, NF2, BLM, PRF1, FANCI, NBN, BAP1, EZH2, TSC2, PTCH2, TERT, FANCC, BRCA1, MSH2, DROSHA, CDKN2A, TP53, SUFU, MSH6, NTHL1, PTCH1, CREBBP, SMARCE1, RAD51D, NF1, STAT3, LZTR1, APC, EPCAM, RECQL4, MPL, PTPN11, XPC, AKT1, ABCB11, COL7A1, MSH3, POLE, EXT2, HFE, MUTYH, ATM, PMS2, SLX4, ERCC2, GNAS, BUB1B, FANCA, TSC1, SMARCB1, SDHA, CTNNA1, VHL, GJB2, FANCD2

Column: 41467_2025_65190_MOESM15_ESM.xlsx-Supplementary_Data_13-Supplementary_Data_13_P_LP_variant-proximal_somatic_alternative_splicing_events
Genes (70): COL7A1, CREBBP, LZTR1, MSH2, ATM, DROSHA, POLH, BRIP1, SMARCE1, CTNNA1, FANCM, CDKN2A, GNAS, APC, SMARCB1, CHEK2, TSC2, NF2, PTEN, TSC1, MPL, BUB1B, FANCC, MSH6, AKT1, POLE, RAD50, FLCN, PMS2, SOS2, ASXL1, WRN, BLM, FANCD2, NTHL1, BRCA1, ERCC2, EPCAM, NBN, DDX41, EZH2, PTCH2, SUFU, FANCI, SOS1, PTCH1, PTPN11, BRCA2, SDHA, WAS, SLX4, GBA1, FANCG, ERCC3, FGFR1, HMBS, TP53, FANCA, VHL, MUTYH, BAP1, NF1, EDNRB, RECQL4, ERCC4, ELP1, GPR161, FAH, MSH3, RAD51D
